Paper: PMC9478570
Source: Rummagene, which extracts columns of genes from supplementary tables. Genes are given as human symbols even where the study used another organism, and not in the table's order.

Column: fgene-13-956866.nxml--Candidate_gene
Caption: analysis for variants with MAF <0.05 of ULK4 was also significant (p = 0.0015) (**Table 1**)  Results of the ULK family regional gene-based SKAT analysis for aortic dissectionNumberULK1ULK2ULK3ULK4STK36
Genes (5): ULK1 ULK3 ULK2 ULK4 STK36
